Source: Rummagene, which extracts columns of genes from supplementary tables. Genes are given as human symbols even where the study used another organism, and not in the table's order.

Genes (548): CASP3, PPP2R1A, NOS2, PARP16, IL1A, CAPN10, SLC25A4, CASP9, PLA2G4C, PSME3, RELA, RRAS2, RAC2, RPS6KA3, LBP, STEAP3, ADRB3, GNAQ, NFKBIB, GNG4, PPP3CA, SLC38A1, GAD2, CAPN3, CDKN1A, MAP2K1, PRKAR2A, LTBR, AIFM1, VRK3, LIMK1, CARD8, PSMD7, TFDP1, PSMD11, PTPN1, ALOX12, PEBP1, MAP3K10, M6PR, PSMC6, NFS1, IL36A, HMGB1, MAPK11, PRKCI, LTB, PTPN2, CAMK2B, PLA2G1B, TLR1, ACTA2, AVEN, CHMP2B, SLC25A6, TLR5, DYNLL2, IFNA7, SHC1, MRAS, HLA-B, MAPK8IP1, IL12B, PSMA6, IRAK4, BID, PPID, AKT3, TOMM5, UBC, LCK, LMNB1, PSMD2, DUSP10, TNF, PTPN12, GBP7, GNA13, SOCS5, SREBF2, PSMB11, CASP8, FTMT, PAK1, STK26, DPP4, MYC, OCLN, BCL2L11, PIK3C2A, CAMK2D, DSG1, MAP2K7, LGMN, PRKAR1A, HLA-A, BAK1, NLRC5, EIF2A, DAPK3, MAPK1, SKP1, OGT, DFFB, GCLC, TIMM10, MYD88, FBXW11, IL12A, RAP1A, SOCS3, NFKBIE, TNFSF14, SKP2, RASD2, NRAS, HLA-DQB2, S100A1, PLA2G2A, MAP3K9, GAS2, MAP4K4, PRKACA, UBE2V1, TRAF4, TNFSF15, TRAF5, IKBKB, TRPM7, JAK2, PRKAA2, SOS1, PAK6, DNM1, BMF, TRAF3, JAK1, CHMP7, UBE2L3, GNG7, PLA2G10, GRB2, SIN3B, CRABP1, IFNG, FGA, CHUK, NLRP2, CDK1, ZBP1, SLC25A10, CYC1, BAP1, BBC3, BCL2, CASP6, HSPB7, HLA-DOB, MAPK7, TXNIP, MAP2K4, GBP3, BRAF, MTOR, SRF, ADD1, TP53BP2, PTPN13, HSP90B1, GBP4, CAPNS1, TNFRSF10B, EMP1, TLR7, PRKCD, HMOX1, SERPINB9, CRK, PPP2CB, IRF1, PRKAR1B, FOS, IL36G, ZBTB12, USP18, IL1RAP, CHMP2A, MAP3K8, TLR9, SDCBP, RBX1, CLSPN, GZMB, IFNA21, PRKN, PLCG1, IL18, HMGB2, ELP1, IFNA8, TIMM23, HLA-DMB, ITCH, CD3G, RRAS, TANK, UACA, BMX, PRKAB1, BIRC2, NLRP6, S100B, PLA2G3, RAP2B, NKIRAS2, IL1B, PDPK1, PSMD10, GSS, PLEC, PRKCQ, IREB2, RB1, FAS, MDM2, CEBPB, BTK, PTPN23, PTGER4, ACTA1, N4BP1, C1QBP, IRF7, FGG, GNG5, PAK4, CARS1, BCL2L1, CHP1, ADRB2, CAPN6, FANCD2, PPP2R1B, PIK3R3, HLA-DOA, NOX4, PRKAG3, TRAF1, IL13, MAP3K13, PSMB8, KRAS, IFNK, NEK7, SLC25A13, TP63, FOXO3, PRKCA, CHMP4C, STAT1, BAG4, IL33, REL, PTPN11, HDAC2, MAP3K5, STAT4, SLC3A2, MAPK8IP3, CASP12, MAPK13, TNFRSF12A, ABCA1, SOCS2, CD247, GSN, IKBKE, GNB3, APC, CREB1, FLOT2, DFFA, SOS2, CISH, RBL2, PSMA4, PTPN20, DAP3, PTPN9, RALB, CAPN5, RASD1, CD80, RAP2A, APP, ALOX5, MAP4K3, MAP3K4, GNB4, AXL, YWHAG, LYVE1, PRKAB2, GSDMB, BCL2L10, MAP3K12, GNG12, CTNNB1, IFNA16, PPP1R13B, BAX, BTRC, TIMM8B, TJP1, TRAF6, TIPARP, GCH1, ICAM1, ACTC1, RAF1, IL38, NCOA4, TNFSF10, ATF2, GLUL, SP1, RAC1, MAP2K3, SLC7A11, YWHAQ, ELK1, TIRAP, PLA2G2F, NLRX1, APPL1, STAT3, S100A9, FASLG, YWHAH, HNRNPK, TOMM6, ARF5, CNPY3, SOCS1, SOCS6, JUN, FADD, PARP11, PANX1, PIAS4, PRKD1, HDAC7, PARP1, HLA-C, IL36RN, IFNB1, ESRRA, SFN, PTPN4, ELAVL1, MR1, AKT1, TNFRSF21, TIMM17A, TOMM20, NKIRAS1, GBP5, SEPTIN4, PIK3CB, UBE2D3, ICA1, UBE2D2, PAK5, RPS6KA5, DAXX, SLC1A5, PPP3R1, GAB1, IL36R, CTSK, PSMC1, UNC5B, ATF1, PSMA1, CAMK2A, PIK3C2G, ARHGDIB, CHAC1, TNFAIP3, MAP3K20, PARP8, PELI3, RXRG, TFAP2C, TOMM34, PMAIP1, S100A8, CDC42, ADRB1, NGFR, IRAK1, GSDMD, TP53, PRF1, CAPN7, TBK1, CD3D, PSMB5, PDCD6IP, IRF2, E2F1, SFTPD, IRF9, IL36B, NLRP4, GNG13, MINK1, CYCS, CTSV, ANGPTL4, PIAS3, PRKCH, TIMM17B, GBP2, PLA2G12B, NR4A1, PPP2CA, SAA1, HDAC1, MEF2C, CTSB, TNFRSF1A, MAPK8, CXCR4, PLA2G6, CDKN2A, IFNA14, DYNLL1, GNA12, IRS1, STAT5B, TAB2, TFRC, PTPN18, CCKBR, YWHAB, PRKAR2B, PPP3R2, ACSL4, GNG10, MAPK12, CD28, H2AZ2, ARF4, GAST, RXRA, TIMM50, MAP4K5, CALML5, YAP1, UBE2D1, PSMD13, SMAD3, PPIF, S100A12, PRKCE, MAPK3, TIMM8A, TLR8, CAPN9, RAP1B, MCL1, GSDMC, ALOX15, VDAC1, MAPK14, KHDC1, UBE2N, IFNA4, DNM1L, SOCS4, TIMM9, ARF6, DSP, ARF3, IL1RN, RARB, ARHGAP10, TNFRSF13B, OMA1, IL2, RPS6KA1, IL1R1, APAF1, IRAK2, TRA, MACROH2A1, BECN1, TP73, H2AZ1, H2AX, IL33R, SIGIRR, CTH, PIK3R1, TLR4, CASP5, NLRP5, TLR10, DUSP8, MAP3K3, TYRO3, FLOT1, TNFRSF11B, CASP7, IL6, PTPN5, GNB2, HLA-DRB5, MAP3K1, PELI1, SQSTM1, PARP9, PIK3CG, TLR3, PRKCZ, PSMA8, VIM, CFLAR, MAP3K11, VDAC2, MAPT, MEF2D, PLA2G2D, SATB1, ROCK1, RARG, CASP2, IL37, LMNA, PRKACB, GADD45A, ALOX12B, DUSP3, APOB, MAP3K2, MAPKAPK2, CRKL
Column: 41390_2024_3757_MOESM1_ESM.xlsx-Table_S4_-_IPA_target_analysis-Unnamed_5

Paper: PMC12411258
